Gene lists read by software from the paper's tables and supplementary files (Rummagene). Names were converted to human gene symbols, whatever the organism studied; row order is not kept.

Genes (348): ATM NFE2L1 GPR55 FBXO31 UBXN7 ZNF383 UBB ASF1B NIN HS3ST1 ARID1A SRF KHDRBS1 YTHDC1 FAXC ADAD2 MRPL37 HNRNPUL1 NFIC HIC1 FKBP4 COL27A1 CDC25A DHCR24 SLC38A2 AAK1 CACHD1 ARF5 POLE3 DBN1 ATP5F1A DNA2 IP6K2 SNX17 ZNF488 EGLN3 VAV3 ST7L VTI1A SENP3 MFAP2 RPL7L1 EDARADD MAPKBP1 BNIP5 FBRS GCN1 EXOC7 SUN1 PKM MBD1 PPIAL4G H2BC18 GIPC1 IRS4 RNF170 CABP4 KDM6B FNIP1 SUPT16H CELF1 SRCAP GREB1L SEC23B KMT2D ST6GAL1 DIS3L PTPN4 GPR45 EIF3A PPTC7 VMA21 GNA13 ATP6V1E1 F3 SZRD1 PSMB7 PTGFRN STAC2 PRCC GFER TACC3 ZW10 RHPN1 MAST2 WWC1 ITM2C G3BP1 OTUD4 BRD1 SPN PHLDB1 MYO1F MDGA1 DNMT3A SUGT1 MED24 PMAIP1 LNPEP UBXN6 MLXIPL TXNL4A FAM3A RPL31 WDR7 SHQ1 TEX22 PDRG1 SETX NOL6 PDPR SVIL HNRNPD BCL2L12 XPO4 SCAMP2 AP3D1 HNRNPF NCDN SPTBN2 TUBGCP3 SEMA4G P4HB SULT1A3 TTLL12 HSPA4L GMPS GINM1 EIF4A3 RPS12 EPHA6 PIGG GNAS CNOT12 SLC46A1 KLHL11 SEC24B H1-2 IER2 RRS1 ATP8B2 CUL3 SACK1F GART ALDOA KIAA0930 RBBP4 MDC1 HM13 CD320 ZC3H3 PI4K2B CANT1 ROBO4 POU2F1 TUT1 CEP152 ACLY CDK2AP1 DPF1 KLHDC10 RHEB TMEM203 NDUFV3 BLTP2 LMNB2 CTIF DAB2IP SRRM2 FOXK2 LIMS1 RANGAP1 CABLES1 PIK3R3 MRPL24 OTULINL AGFG1 SF3B2 TOGARAM2 FGF11 NIPBL KCTD15 SMAD3 CDKN1A RPAP1 PABPC1 CBX7 GINS1 DNASE2 CYP27B1 MYO1C SANBR MRPS21 DDX17 CAMKV ACSM2A CACNA2D3 FAM120A CCDC71L PLSCR1 NDOR1 NDUFB3 SLC39A13 METTL17 SET PCDHGC5 HNRNPC AP1B1 IGFBP5 SRP9 SLC16A9 BSN NUP210 UBTF PRX RAB13 CES2 AGO1 GDF11 USP32 ARAP1 DALRD3 MSH3 SLC39A1 ZBTB7B HAUS2 IRGQ NEURL4 TAPBP MAP7D1 TMEM109 CIZ1 PIGM RPL26 APOL6 SENP1 HIPK2 BCS1L NUP62 ADGRL2 PRDX1 EDF1 PLCE1 USP3 RCC1 AP3S1 GTPBP10 KY SH2D5 CTC1 DAG1 PRRC2A ENAH COG4 CLU TUBB NUP98 EIF3I RPL18A H2AZ2 CFAP77 ATP2B4 SRL PTPRN ANKRD33B PPFIA1 PDCD6 NT5C AGMAT MINK1 PPIA LSM4 TRIP12 TGFA FAM107A CPS1 MED13L ZNF428 NOTCH4 EIF1AX MEN1 ENO1 MFSD2A PGK1 BSCL2 AGPAT3 STRN4 HMGB1 TRAPPC10 WDR53 CDCA2 MON1B RPL24 LMAN1 CCDC51 OR1L8 NAA16 RPS2 LRRD1 KBTBD4 MTRF1 ATXN2L TXNIP ARHGEF7 HSPA1B NBR1 STK40 CIC IGHMBP2 RPS15 EIF2B2 SMYD1 PAK4 TTPAL TYMS COL4A1 GHITM HNRNPM GPD1 SPECC1L RPL28 ZNF275 GTF2H2C CRY2 ZNF777 CYB561 CCN6 PDE4A UBN1 DDAH1 ATP2C1 ISG20L2 CDK16 PTGS1 GRB2 WNK1 RNF187 SETD1A FADS2 PLEKHA6 SPEM1 ACOT7 H2AC18 LNPK ANO3 HMGA1 POLR3G UBD
Column: 13027_2023_492_MOESM2_ESM.xlsx-Hub-KRAS
Caption: obtained from miRTarBase for further analysis. The target genes are mentioned in Additional file **2**  Additional file 2. The target genes of non-preserved modules

Genes (197): TFDP2 H6PD IRGQ CAD AMMECR1L MRPS16 KCNE4 AHCYL2 EIF4G2 XKR4 XRCC6 PRXL2C RPL13A CARD6 ITGA2 FBXO47 RNF125 IRAK1BP1 EPB41 DOCK7 EXOSC2 FBXL3 HBP1 KLF10 RTL8C SH3D19 CAPZB DFFB GPR75 CDCP1 GON7 TRPV1 TBC1D15 COX6B1 CNBP ITPRIPL2 POFUT2 ZNF451 SKA1 UQCRFS1 CFAP97D1 EIF5A PON1 CENPL PLAC8 TNPO1 HSBP1 UBXN2A ARSL RAPGEFL1 SEC31A LIMD1 HAUS3 GTF2B OR7D2 GMPR FAM117B ATP1B3 TRAPPC2 CENPO ZC3HAV1 RPS15A VHLL STK4 DSEL PPFIBP1 ADAMTS17 EIF1AD ARID1A VAV3 HACD2 GAPVD1 MRPS10 WDR12 RAB10 IQSEC2 OLR1 KLHL11 CDKN2AIP C1GALT1 ZNF652 FGF2 MRPS21 VEGFC DNAJC28 SHE CRCP EIF5AL1 CUL4A YIPF4 PI4K2B RPL7L1 SLC35E2B NR3C1 TIRAP DDAH1 RHPN2 LINGO1 CEP104 SNRPD3 SIX4 IKZF3 PEX2 CYP4F3 ATRAID PRND SIGLEC9 ATP8A2 KANSL3 BCAS4 TTC39C MXRA8 TRIM4 NUP43 TERF1 WDR13 TIGD6 FUT1 SSH2 MTMR3 TRAPPC2B PDK3 SRM SLC29A1 LFNG SUSD5 EMC1 ZNF749 EIF3H PHF7 PARP2 ZDHHC24 ZNF286A EIF4H SCUBE3 CYP1A2 SMARCE1 MTX3 CAMK4 RHNO1 BROX C1orf35 PCBD2 WT1 SACK1F PITPNA DDX19B ZNF383 PLXNA3 FIGNL1 ZNF556 LAMC3 WBP11 OTULIN SPRY4 MYLK3 NPLOC4 APLF C18orf32 SLC11A2 PRSS21 KNSTRN CHAF1B ATG12 ABCF3 CXCL10 VHL ZNF234 F2RL2 UGDH SMAD2 SMTNL2 KLHDC8A AKR7A2 SLC11A1 LPIN3 RETREG3 ERCC1 COA4 HERPUD1 ZNF844 ELOVL6 HACE1 NUFIP2 GK5 CCDC8 MLH1 ZNF292 ZBTB44 SLC24A4 ZBTB8B SC5D FOXL2NB PLXNA1 DDX52 TATDN3 ZNF549
Column: 13027_2023_492_MOESM2_ESM.xlsx-Hub-RPS26
Caption: obtained from miRTarBase for further analysis. The target genes are mentioned in Additional file **2**  Additional file 2. The target genes of non-preserved modules

Genes (90): GPI PLEKHG4 ESS2 TAP1 SETD4 POU2F1 LIMK1 TENT5A PEA15 SSH3 EZH1 CACNA1A PRDM16 BRMS1 DCAF11 PPP2R1B CCHCR1 ZNF417 FNTB BCL6 NR2F6 PUDP STUM BSCL2 TERT BTK RAD51AP1 FEM1A RXRB FOXF2 RAD54B MAP7D1 GJC2 TERF1 USP22 IL18 GSK3B ZCCHC24 PTGS1 APLP2 PSMA3 MAPK8IP1 NFIC ENTHD1 NR6A1 CNPY3 MOB4 BCOR ZFP36 SLC39A1 HSPG2 PIK3R3 ETS1 SRCIN1 GALT MBD3 HNRNPA3 EMC8 HRK ENTPD1 BCAP31 CFLAR LIF RPL30 POLD3 DGCR2 TEAD2 INPP5J PSMD1 MED16 GGT5 BDH2 CNN2 FAM107A CD247 IFNGR2 HSPE1-MOB4 IL11RA SBF1 KMT2D CKB PVR GFUS PDPK1 RFX1 ASGR2 AFDN CD164 PRMT5 CRELD1
Column: 13027_2023_492_MOESM2_ESM.xlsx-Hub-EFEMP2
Caption: obtained from miRTarBase for further analysis. The target genes are mentioned in Additional file **2**  Additional file 2. The target genes of non-preserved modules

Genes (83): TSPAN13 RIMOC1 MRGBP FICD EXO5 PNRC2 IFNGR1 DYRK3 CANX NUFIP2 EXOC8 MIDN FBXL18 GLUD2 STMP1 GPR107 RASSF9 UBN2 SLC25A36 CYP1B1 BCL2L11 HMBOX1 EIF2S3 CEMIP2 SLC30A1 ZNF275 STN1 PTBP3 HMGB2 CSTF2T PDIK1L KPNA2 DMPK ARL6IP1 SRSF2 GALNT3 SLC10A7 PAIP2 LRATD2 DERL2 DNAJB14 TMCC1 ALDH1A3 RNPS1 PAFAH1B2 KLHL8 SLC19A3 FOS CIAPIN1 KLHDC10 CPSF6 AGO2 CLXN TFAP2A CDKN1B ARHGAP40 PPP1R14C SERPINH1 B3GALNT2 ZNF805 GPR85 C19orf12 DDX6 VANGL1 USP51 ZBTB5 EFNA1 LYN ZFP1 ZNF652 MYLIP RAD9B ZBTB37 RNF4 BRWD1 CDK6 CLDN12 LDLR PPP2R2A SNX4 TMEM245 UBA6 CDC27
Column: 13027_2023_492_MOESM2_ESM.xlsx-Hub-FAM35A
Caption: obtained from miRTarBase for further analysis. The target genes are mentioned in Additional file **2**  Additional file 2. The target genes of non-preserved modules

Paper: PMC9968414
